Paper: PMC9583450
Source: Rummagene, which extracts columns of genes from supplementary tables. Genes are given as human symbols even where the study used another organism, and not in the table's order.

Column: mmc1.xlsx-Table_S14-Table_S14_LISA_transcriptional_regulator_results_using_Myc_overexpression_RNA-sequencing_data_from_Experiment_5; mmc1.xlsx-Table_S15-Table_S15_LISA_transcriptional_regulator_results_using_the_top_499_up-_and_downregulated_genes_in_myonuclei_during_overload_from_Experiment_4; mmc1.xlsx-Table_S15-Unnamed_9
Caption: Supplemental Tables S1–S18
Genes (518): EGR1, DNMT3L, TBXT, LBR, GRIP1, BRCA1, STAT5A, TAF9B, GSK3B, HMGA2, NEUROD1, SMAD2, PER1, KDM3A, TBX19, NFYB, IRF3, LHX3, AFF3, ATRX, ZFX, TGIF2, RNF2, TFE3, FOXO3, TBX20, SRF, TAF7L, PPARG, TP53, SFMBT1, TAF3, RUNX1, KLF1, CEBPG, POU2F1, MEF2C, ZNF143, BATF, BARX1, NFATC1, RBFOX2, PKNOX1, SPIB, TFAP2C, NR0B2, RCOR1, TEAD2, NFATC2, POU5F1, MXI1, SMC3, KAT2B, KLF5, ZIC3, RAD23B, RAD51, RUNX2, TCF12, WT1, HEXIM1, NUCKS1, SUV39H2, IKZF2, TEAD4, OLIG2, MYCN, THRB, MED23, FOXK1, AEBP2, AICDA, ELL2, PWP1, SOX11, FLI1, RARA, POLR2B, DNMT3A, INSM1, NFE2, THRA, CREBBP, KLF4, HOPX, NKX3-2, RFX1, MSL1, NKX3-1, UTF1, SPNS1, ERF, MLLT3, AR, BAZ1A, ZNF384, MAF, MYB, ZNF322, STAT3, SMAD4, SUV39H1, RARG, NCOA3, SOX10, BRD3, ZKSCAN1, ELF1, POLR3D, CTCFL, ARID3A, PPARA, YY1, PER2, GTF2E2, SATB2, RBPJ, MEN1, MTF2, NR6A1, FOS, PHOX2A, ZFP57, RBBP5, USF2, HAND1, BAZ1B, KAT5, E4F1, JUNB, CUX2, HNF1B, LUZP1, TMPRSS4, NCOA2, MAX, SRSF2, DZIP3, ASCL1, NCOR2, GLI1, NR0B1, FGFR1, HCFC1, SS18, CHD1, MAPK8, OGT, RXRA, GTF2A1, HDAC1, MSL2, HELLS, NSL1, STAT1, CHD2, STAT6, FOXL2, ETV2, CBX2, PAX3, CBFB, TET3, CBX7, BRD2, EBF1, NELFE, GATA3, IRF1, NLRP3, CEBPB, TCF7, SATB1, DMRTB1, GTF2F1, KDM6A, GABPA, ETV6, FOXO1, EED, MRTFB, GRHL3, NFIL3, CBX3, ESR1, PHF19, BACH2, BRWD1, KDM5B, MEF2A, TRIM28, POU3F3, ELK1, HDAC2, CHD4, ZIC2, FOXP3, DDX5, NR1D2, NLRC5, CLEC4F, ESRRB, SIRT1, TET2, H1-3, TET1, SIX4, CBX8, FOXD3, MAFA, REL, ING1, TOP2B, TBX3, GATA6, IKZF3, NR2F2, HOXC9, PAX6, RUVBL1, ZMIZ1, BATF3, POU3F1, SP1, GTF2B, FOSL2, KDM4B, TBP, SUPT6H, POU3F2, RELB, NFIB, PRDM16, NCOA1, SUZ12, NELFA, WDR5, NFYA, REPIN1, OVOL2, HOXA9, SPI1, TRIM33, MTOR, AUTS2, NR4A1, BMAL1, PAX5, KMT2C, SIN3B, AFF4, HRAS, ATF2, ATF7, ATF3, ZNF335, BMI1, HSF1, MED1, H3-3B, CHD8, LHX2, DAXX, E2F1, VDR, TBX21, KMT2B, PARP1, MAFF, TOP2A, TRIM63, CREB1, RYBP, GATA4, PSMB1, USP16, SOX17, DDIT3, DPY30, NOTCH1, NR5A2, ETS2, CLK1, ARID1A, TCF4, ASH1L, SOX3, CEBPA, KDM4C, CSTF3, LMO2, SMC1A, BCL6, HEY2, TNFSF11, PAX7, TAF1, PRDM14, GFI1B, IRF8, RORC, TFAP2A, EHMT2, FEZF2, ISL1, PHC1, KLF3, ESRRA, PAXIP1, HDAC3, KDM4A, CRY2, KMT2A, MAFK, NANOG, IKZF1, KLF15, SMAD3, CDK7, LDB1, NEUROD2, ASCL2, NPAS2, CRY1, GATA1, MYC, NFYC, BRD4, CDK8, TGIF1, RAG2, BCL11A, SUMO2, RAD21, SIRT6, MBD3, PPARGC1A, ATOH1, ELK4, KANSL3, HNRNPL, TFCP2, AHR, SMARCA4, MRTFA, SIX2, FOSB, CDK9, ZFPM1, ZBTB17, MITF, ATF4, MEF2D, STAG1, PBX1, KDM6B, KDM5C, EGR2, SUPT5H, CTR9, SETDB1, ELL3, EPOP, RB1, POLR3G, IRF7, TBX5, NR1D1, CTNNB1, NPAS4, BHLHE40, DNMT3B, ELK3, NRF1, OTX2, YAP1, SIN3A, NKX2-5, NCOR1, MCRS1, LYL1, CBX5, HOXB4, ATF7IP, GPS2, STAT4, RAG1, THAP11, MECP2, REST, UBTF, RFX6, E2F4, NR3C1, H2AX, RFX5, RFX2, POLR3A, SOX9, DMRT1, ELL, BCL3, TEC, STAT5B, SRSF1, ELF5, FOXA1, MYF5, SMC5, MBD2, MYBL1, SMCHD1, MBD1, EP400, CTCF, NFIC, NKX6-1, TNNI2, KAT8, RORA, MTA2, KDM2B, RELA, HNF4A, E2F3, RAP1A, KDM5A, SOX6, PDX1, KDM4D, ZC3H11A, CDX2, CRX, MAZ, USF1, NIPBL, MBD4, STAG2, NELFB, STAT2, EZH1, HEY1, ACTB, TWIST1, ERG, GATA2, MEIS1, NKX2-1, GRHL2, MYOG, TDG, CXXC1, SUMO1, PHF20, CLOCK, SREBF1, HIF1A, TAL1, CHRM2, JUN, NFE2L2, GLI3, MYOD1, DMC1, SMARCA5, EOMES, SLC5A5, KDM2A, PRDM4, NR1H2, ASH2L, H2AZ1, SCML2, KDM1A, SOX4, RBPJL, INO80, HIRA, SRC, ONECUT1, SOX2, FOXA2, TCF7L1, H1-0, DPPA2, DICER1, EZH2, AURKB, SMARCC2, ERCC3, PRDM5, IRF4, PARP14, JUND, RXRG, MYO1C, JARID2, HSF2, GFI1, EHF, NCAPD3, PITX1, MZF1, JMJD6, CAPG, NBN, MSX1, PRDM1, RFX3, ZFP42, SMAD1, PRDM9, ETS1, MED12, PTF1A, RUNX3, POLR3GL, CHD7
